Paper: PMC3668473
Source: Rummagene, which extracts columns of genes from supplementary tables. Genes are given as human symbols even where the study used another organism, and not in the table's order.

Column: bjc2013141a.nxml--Genes_of_interestb
Caption: regions of amplification with their distributions across the groups of tumours are shown in **Table 2**  Distribution of most frequent amplifications and homozygous deletions across tumour subtypesGenes of interestbMECOMPIK3CALAPTM4BYWHAZMYCTRAPPC9MALAT1ERBB2MUC16AJAP1FHITMCPH1PCM1 MTUS1DOCK5 CDCA2 EBF2WRN DUSP4 HMBOX1 NRG1RB1CDH13NF1PEG3 ZIM2KDM6ASSX4 WAS GATA1
Genes (22): PIK3CA, PRKN, TRAPPC9, FOXJ1, TBC1D7, MYC, PTPRD, MECOM, CDH11, CREBBP, MYH9, MLLT3, FOXQ1, TSC1, EDA2R, AR, FANCC, ANGPT4, NR4A3, MCPH1, NF1, NFIB

Column: bjc2013141a.nxml--Unnamed_10
Genes (16): LAPTM4B, MYC, ERBB2, PIK3CA, RB1, MCPH1, YWHAZ, TRAPPC9, CDH13, AJAP1, MUC16, KDM6A, FHIT, PCM1, MECOM, NF1

Column: bjc2013141x5.xls-part_A_Amplifications-Unnamed_12
Caption: Click here for additional data file
Genes (18): MUC16, MYCL, MYC, PAX8, CCNE1, KLK2, PTGFR, PIK3CA, TRAPPC9, YWHAZ, ATM, LCK, TPM4, LAPTM4B, KRAS, MUTYH, MECOM, ERBB2

Column: bjc2013141x5.xls-part_B_Homozygous_deletions-Unnamed_12
Caption: Click here for additional data file
Genes (14): MN1, KDM6A, PTPRD, MCPH1, CBFB, PRDM16, NF1, EDA2R, AJAP1, THBS2, RB1, FHIT, OMD, PRKN
